Paper: PMC4090481
Source: Rummagene, which extracts columns of genes from supplementary tables. Genes are given as human symbols even where the study used another organism, and not in the table's order.

Column: MI2014-950472.nxml--Molecule
Caption: the mitochondrial outer membrane [56]. The characteristics of ATF family proteins are summarized in **Table 1**  ATF family members and their functions in immune responsesATF1ATF2ATF3(ii) High in placenta, pancreas, and lung(iii) NucleusATF4ATF5ATF6(ii) NucleusATF7(ii) Nucleus and cytoplasmCRE-BPα (CREB5)
Genes (7): ATF2 ATF7 ATF1 ATF6 ATF4 ATF3 ATF5
